Paper: PMC11743917 (part 2 of 2)
Source: Rummagene, which extracts columns of genes from supplementary tables. Genes are given as human symbols even where the study used another organism, and not in the table's order.

Column: mmc13.xlsx-S5I_PvsS_B3-Supplementary_Table_5I_Differentially_expressed_genes_of_BTG1_B3_subset_between_PCNS-DLBCL_and_SCNS-DLBCL_by_scRNA-seq
Genes (235): ZFP36L2 FAM107B SIT1 SPINT2 BEX3 CKS1B PTTG1 SRSF7 PRDM15 PPIA PSIP1 PIM2 PPP1R14B FEN1 EEF2 MANF RBM8A BCL6 TSC22D3 C12orf75 PSMA7 PEBP1 GCHFR PGAM1 ENO1 UQCRB JUND MYBL2 CUTA SMC4 DDX54 BCL2A1 NDUFB8 MCM7 CDK1 GMFG CALM2 NSA2 TUBB4B SMIM14 FTL CHCHD2 CCT8 H4C3 SOX4 SEC14L1 CD81 PCDH9 HLA-DQA2 CENPM MZB1 CD99 AURKB TNFRSF13B PXK LMO4 CIRBP PRDX3 H1-5 ORC6 DBI RNASEH2C HSPH1 VPREB3 CALM3 SYPL1 BCAS4 VOPP1 UBE2C MGMT MDH1 DMD HDAC7 ESD OAZ1 VAMP8 MBD4 HLA-DPA1 EIF1AY EBI3 KLF2 ALDOA BIK CHMP5 TK1 WWC3 MKI67 ISG20 SYK TPI1 ATP5MC3 HMGN3 LCP1 TUBB ITGB1 MYC ATP5MJ BAG1 NDUFAF3 HNRNPD H2AZ2 NAPSA ATP6V1E1 BLK BHLHE41 CARHSP1 PHACTR1 NCF1 TOMM7 LGALS1 STMN1 CENPF SGK1 STOML2 HLA-A HMGB3 JCHAIN UBE2S SOD1 ASPM TYMS SLC2A5 GPR34 ZWINT HMGN2 NDUFV2 HLA-DMB ABCA6 SH3TC1 LSM8 ATXN10 C1QBP EIF5A UBB PSMB6 CD79B PCNA NUCKS1 ATP5F1D SSBP1 SRI DUSP2 RUBCNL HMGB2 UBA1 GAPDH CENPU TAGLN2 PTMA TUBA1B PRELID1 ARPC3 ITM2B MYL6 CD24 HLA-C ANP32B H2AZ1 S100A11 PRDX6 SQOR CD69 ZNF106 P2RX5 SMARCC1 EIF5 CHMP7 RANBP1 USP9X ITGAE SPCS1 RAN CHCHD10 VIM IQGAP2 LPP NUSAP1 PRMT1 LBR TMEM243 FCMR TMEM123 H1-4 LGALS3 LDHA FABP5 HLA-E SRSF9 HSP90AA1 RHOA PRDX1 CDKN3 NSMCE1 PDIA3 IL10 LSM3 PSMB9 FAM162A HSPB1 ACTB TESC YBX3 TOP2A HLA-F CDCA7 CCL17 PPP2R5C TRAPPC1 PTPN7 ZFP36L1 TCL1A CCNB1 LHPP TPX2 HLA-B SHMT2 SIVA1 HNRNPA2B1 S1PR4 ARL6IP1 H1-3 CCDC12 FCRL3 RFTN1 SVIP PHGDH TMSB4X CCT2 SMC1A PMAIP1 DDIT4 DUT MNDA PFN1 STK17A

Column: mmc13.xlsx-S5J_PvsS_B4-Supplementary_Table_5J_Differentially_expressed_genes_of_BCL2A1_B4_subset_between_PCNS-DLBCL_and_SCNS-DLBCL_by_scRNA-seq
Genes (159): ARPC3 GPR34 SRSF7 PNP PIM2 SLA ENO1 VAMP8 CD69 SIVA1 FABP5 ST13 TNFRSF13B IFNGR1 STOML2 TRAPPC1 CHCHD6 PTPN7 PRDX6 SMC1A DUSP2 ITM2B DBI SSBP1 JCHAIN GPR183 SUB1 TUBA1B CCND2 SRI PFN1 CALM3 SOX4 SPIB CD79B ZNF106 SIT1 PSMB6 BCL2A1 TCL1B FAM162A RAB11FIP1 CCL17 HSPB1 GPX4 LSM8 MBD2 P2RX5 TMSB4X MZB1 GSTP1 PMAIP1 CD79A LDHA HLA-DQA2 RGS13 MGMT TESC ATP5MJ SPINT2 SYAP1 DHRS9 CHCHD2 BTG2 RHOA HSP90AA1 EIF5 HNRNPA2B1 IL10 CUTA TPI1 SPCS1 HLA-C UBB C12orf75 VPREB3 HLA-DMB NSA2 GCHFR HLA-E YBX3 RAN ARLN RGS1 AK2 NDUFV2 BIK CFAP251 NDUFB4 UCP2 C1QBP BHLHE41 LCP1 DNAJB1 FAM107B GMFG MYL6 NAPSA NDUFAF3 ITGAE CD44 HMGN3 TMEM243 RAB29 MNDA ZFP36L1 SLC2A5 WWC3 RGS12 PGAM1 RGS16 S100A10 SOD1 COTL1 BLK BEX3 SH3TC1 NUCKS1 COBLL1 HLA-A TOMM5 ITGB1 HLA-DPA1 PRELID1 ATP5F1D EEF2 PTPN6 LMO4 RABAC1 LGALS3 S100A4 S100A11 H2AZ2 USP9X EIF1AY TCL1A RUBCNL HSPH1 MYC EIF5A ESD CD72 RGS2 VIM BUD23 JUND CD37 SGK1 ACTB DMD FCMR PRDX1 GAPDH HLA-DQA1 HLA-B CHCHD10 SMARCC1 VOPP1 SYPL1

Column: mmc13.xlsx-S5K_PvsS_B5-Supplementary_Table_5K_Differentially_expressed_genes_of_IgL_B5_subset_between_PCNS-DLBCL_and_SCNS-DLBCL_by_scRNA-seq
Genes (263): HLA-A COTL1 PTPN18 PRELID1 PHACTR1 PMAIP1 CISD2 PSAP CHST11 LTB MAP1LC3A DDX54 FAM162A NAPSA EEF2 RACK1 BAG1 CLPTM1L PPIB SERP1 MYL6 SPINT2 P4HB JCHAIN MAPKAPK2 DUSP2 CTSA LRPAP1 SEC62 DNAJB9 NCF1 TCL1B PGK1 VIM VOPP1 BTG2 GPX4 ZNF106 TOMM5 BCL2A1 CLDN14 HERPUD1 SOCS3 P2RX5 AQP3 RGS1 PLPP5 ARF4 SELENOS MGMT HSP90AB1 CHCHD2 CCL17 TMEM14C EVA1B COBLL1 CD48 SUB1 PGAM1 WWC3 ATF5 ITM2B UBA52 CPVL TFF3 CPEB4 BNIP3L ANKRD37 HLA-DPA1 TPI1 GCHFR TMEM107 KDELR2 SELENOW NPC2 POLR2L CYBA TMBIM6 SARAF NDUFB4 SOD1 RRBP1 MNDA BLM DYNLL1 IL10 CD59 NUCB2 PRDM15 DSTN DEGS1 NDUFAF3 H2AZ2 PDIA6 HSPA5 ECH1 TMSB4X S100A6 MPHOSPH8 CD79A DDIT4 SGK1 CD164 FOS TSC22D3 SIT1 GMDS RGS2 UBB CLIP1 LBR CCDC107 GUSB EEF1D IGLL5 CALM3 PBXIP1 LAX1 SPCS1 PRDX1 CD24 AIM2 JMJD4 CCND2 DERL3 MYDGF PRDM1 TMED9 NDUFA13 HSP90AA1 ACADVL SRGN DMD H2AC6 ATP6V1G1 GRB2 NSA2 CD46 LGALS1 TESC ST6GAL1 H1-2 LMAN2 HMGN3 SPCS2 NSMCE1 CRB3 B2M OTUD5 XBP1 CTHRC1 SSR4 LMAN1 HSP90B1 MANF SEC61G LBH CTSD EIF5 JUN GZMB FXYD5 CD99 TNFRSF17 JSRP1 C1QB ORC6 NCF4 MSI2 DUSP1 CD44 H2AC19 CRELD2 GNAS EVI2A JUNB FBP1 CYSTM1 CDK2AP2 MBD2 UFC1 TNFRSF13B DAD1 HLA-C PIEZO2 ACTB UBC DNAJC15 CREG1 BEX2 MZB1 SEC11C EEF1B2 SELENOM LSM8 DDX3X LDHA SOX4 MIF HLA-DQA2 STT3B CD55 RABAC1 EIF3K FADS3 ANKRD12 PIM2 TMEM208 FKBP11 GLRX YWHAE NAGK BEX3 HMGA1 EPCAM HDIP1 SPOCK2 NDUFA3 DENND6B LMO4 ADTRP RAB29 PDLIM1 PDIA3 DHRS9 GPR34 TMEM59 SNAP47 FKBP2 CALR DUSP22 BUD23 SERPINF1 SELENOK TRIP6 LSM2 NDUFV2 TMEM243 ARF1 CCR10 COX7A2 SH3TC1 RGS13 PTPN7 TRAM1 ARLN CCDC88A COPE RALGPS2 SDF2L1 PHPT1 ALG13 VPS35 ANXA5 BNIP3 VPREB3 DDX5 ZFP36 SERPINB1 ENO1 SEC14L1 CAMP TENT5C

Column: mmc13.xlsx-S5L_PvsS_B6-Supplementary_Table_5L_Differentially_expressed_genes_of_MZB1_B6_subset_between_PCNS-DLBCL_and_SCNS-DLBCL_by_scRNA-seq
Genes (423): GYPC ACTG1 LYAR PHACTR1 EIF5 CCT5 IKZF3 ENSA TBC1D1 AQP3 CLIP1 FLOT1 SRPRB VKORC1 TNFAIP3 MLEC DUSP2 TMED2 ITM2B CRELD2 EPC1 CAMP NME1 WAC DHRS9 TAF15 ERN1 CYC1 EZR SLAMF7 TFRC HMGN3 ANP32B ERH SPINT2 IL10 CD55 NCF1 ILRUN CKAP4 TNFRSF13B DNMT1 VAMP5 PPA1 DUSP22 COPE HMGA1 CDK6 SSR4 BLM PSMB3 SLTM TUBA4A RGS13 BAG1 CTSA MYDGF TCEAL9 REEP5 EIF3F CYTIP PLPP5 REXO2 CSNK2B PTPN1 HLA-C PTPN7 CD63 SNRPD1 FAM107B RBM17 LRPAP1 EVI2A ADTRP SH3TC1 ACADVL ZNF106 SERBP1 BIRC3 RAB29 NCF4 MDFIC RAD21 GPSM3 GRB2 PIM2 HLA-DMA SRPK1 HIF1A UVRAG SARAF BCL2A1 NAGK CCR10 ANP32E LARS1 PARM1 BUD23 UCP2 P4HB SEC11C DNAJB9 ADM BEX5 CDK12 PFN1 PRRC2C PLIN2 GYG1 SELENOS CDK2AP2 DNAJC7 MANF NFKBIA SERPINB1 SLC25A5 DNAJA2 PUM3 CD79A PSMD4 FKBP2 LYRM4 CD59 IFITM2 WASF2 H2AC19 CFAP97 HSPA1B POLR1H HINT1 PHAX EEF1D TMBIM6 NEDD4L NUDT5 SPOCK2 CCND2 QTRT1 NSMCE1 DERL1 ARSA GLO1 KRT18 HNRNPM SELENOM MIF NDUFB9 TMED4 GZMB CHST2 KIF5B TMSB4X TXN RGS2 GPX1 HADHA SMARCE1 HMGB1 SYNE2 NR1D1 NCOA3 LBH STIM2 RSL1D1 NUCB2 PNRC1 CUTA ST13 IFI16 KIF21A NDUFAF3 SSR3 DENND6B YBX1 EIF3H SNAP47 COBLL1 ALDH5A1 GMNN NOL4 PRDM1 LSM2 PSAP ARL6IP5 CD46 PFDN6 LDHB CD44 PCMTD1 HIP1 CHST11 SAMD7 PMAIP1 CD274 VPREB3 HLA-DPA1 CLPTM1L DERL3 PRKCB CTHRC1 AIM2 TRIP6 HSPB1 FKBP5 CENPP HBE1 HLA-DPB1 SNAPC1 CD70 OST4 CD74 DTNBP1 GTPBP4 GUK1 BANK1 S100A16 TRAPPC2L PDCD4 SMAP2 DNAJB1 MBD2 S100A10 HERPUD1 HNRNPA1 ATP5F1C FKBP11 LGALS3 HLA-DQA1 SOX4 PRP4K COX5A SGK1 ACTG2 C1QBP EEF1B2 CPEB4 RBMX SERP1 DAD1 HLA-A DNAJC1 HLA-DQB1 POMC PDIA4 C1QB SPCS1 SPCS2 HSP90AB1 NPC2 SEC61G VOPP1 LMAN2 GPX4 BST2 ZFAND6 CCND3 TRPM4 FADS3 TCL1B CFL1 HLA-DQA2 LTB HM13 PDLIM1 SERPINB9 YBX3 KDELR2 MZB1 TMEM59 JCHAIN HSP90B1 WDR43 FOS TOMM5 TMPO TNFRSF17 TMEM243 PPP1R15A LSP1 S100A6 TAF10 BCL7A SOCS3 TMEM208 SNRPF RHEX PNOC EDF1 UQCC2 PRDM15 TENT5C DDX21 STT3B ARL1 SET HNRNPAB CYCS SUB1 ATP6V1E1 NAPSA IGLL5 HILPDA EIF3K BEX3 TMSB10 PSMB8 MYL6 TPI1 DYNLL1 PDIA6 UBC BBLN CD27 CHCHD2 ARLN MIEN1 HLA-B SIT1 ZFP36 PDIA3 RNASET2 HDAC1 SWAP70 TCEA1 TACC1 PTP4A2 ILF3 CALR PLGRKT MYBL2 ANKRD37 DRC9 SRGN TMEM14B TRIR ADA TEX19 S100A11 IRF4 APOBEC3H NCOR2 CREB3 LAX1 ABRACL TYROBP SERPINF1 HLA-DMB NENF XBP1 DEK HSPD1 PPM1K NANS DDX54 NPM1 TFF3 PTMA JSRP1 SDF2L1 IER3 GLRX COX7A2 OTUD5 PSMB4 SELENOK LIMD2 BTG2 UQCRB TMED9 COTL1 CCL17 B2M RELB CD69 GNAS LIMS1 RGS1 HSPA5 FBP1 SNRPC TZMP1 NAP1L1 HLA-F DNAJB11 TKT RACK1 HLA-DRA TMEM14C ANKRD12 CHCHD6 PRELID1 TNS3 P4HA1 VCP NUDT3 NSA2 CTSS CYBA PEBP1 GMPPB CTSD EEF2 COPZ1 ABCF1 TRIB1 EIF2S2 TUBB RABAC1 EPCAM PLEK NEDD9 CPVL APBB1IP RSL24D1 MARCKSL1 MPHOSPH8 LCP1 HNRNPA3 FXYD5 HLA-DRB1 PDXK ABHD14B ARF4

Column: mmc15.xlsx-Supplementary_Table_7-Unnamed_1
Genes (730): JUNB SMS SPON2 TIMD4 TALDO1 PSMD7 MBD2 PDIA6 PDCD5 SNRPD3 GTPBP4 IER2 NDC80 RIPOR2 CD74 KIF20B AHI1 SAMD3 IKZF1 IMP4 PSMB1 GZMB CTSW PFDN2 KHDRBS1 TXNIP UBE2T YBX1 TRAF1 SEC61G NFE2L2 RSRP1 CD8A CLSPN CMC2 CD160 PCNA PARK7 TESC RBMX PABPC1 PTGES3 FAM3C HAVCR2 FKBP2 RPL22 FASLG HMGB2 SNU13 TCERG1 UQCRH PSMD8 NR4A2 RAB27A HLA-DPB1 EZR HNRNPA1 WDR43 RPL3 RNASEH2A PRC1 HCST ARHGEF3 SNRPD1 ACTB CCL4L2 KLRD1 CRELD2 RPL13A MT-ND5 SRSF3 CDKN2D ZEB2 GZMK CD82 CD3D SIRPG MRPL4 HBS1L ASF1B GAPDH ZFP36L2 NDUFAB1 BHLHE40 MKI67 PSMB5 NDUFS6 CCDC167 DNPH1 NKG7 PRDX5 PTMA H1-2 GNLY OASL GIMAP7 HSP90AA1 PLAC8 ALYREF SSBP1 ANXA2 SOD1 RASAL3 BTG2 SRM NOP14 SLC25A5 MTDH STOM PPM1G PRDX1 MRPL20 SPOCK2 RNASEH2C MRPS34 ATP5MC3 BTG1 SMARCC1 PYCARD HLA-DPA1 FCGR3A UBE2C BCL2 EIF5B PRMT1 MIF TMEM123 BLVRA CLIC3 CALM2 SLC3A2 AP2S1 KPNB1 SRSF2 CD63 S100A6 DDX39A TXK BZW1 MRTO4 TOMM40 TNRC6B CALR RALY CCT5 SFPQ RPS23 ACTN4 TAGLN2 ARL3 H1-4 CALM3 RNASET2 DARS1 TLN1 ID2 IQGAP1 CYBA MT1E GIMAP4 RRM1 CORO1B CCL5 LAG3 STMN1 GPX4 TNFRSF18 FKBP1A TSC22D3 MSN KLF2 SEC11C NHP2 GCC2 ANXA1 RBPJ TCF7 CCT2 RCAN3 GADD45GIP1 UQCRC1 CENPH HMGN3 BARD1 PSMB8 CDKN3 ACAT2 RAC1 SNRPB BCAT1 CCL4 PLEKHF1 H4C3 NUDT1 HELZ NFKBIA NIBAN1 HOPX CENPW SYAP1 RPL21 NCOA1 SERF2 PSMD1 PPA1 HNRNPA2B1 IER5 PIP4K2A MXD4 MCM3 TUBA1C LSM3 CKLF HLA-DRB1 PHF19 SLC1A5 H2AZ1 INPP5D CARHSP1 GMNN DKC1 POLR2E EFHD2 TMSB4X IFITM2 ENO1 TIGIT CENPF SEC61B LITAF PHB1 RPL34 HDGF EED EIF3I CREM H2AC12 BAZ1B LDHA LMO4 TBC1D10C SOCS3 DNAJC9 XBP1 RHOC PTPN4 FOSB FDPS YBX3 SRSF10 CYC1 CDK2AP2 CCR7 HSPH1 IRF1 PIK3R1 MAD2L1 FANCI SERPINB1 FBL ARL6IP1 RPS13 DUT CD44 SMC3 DNAJB11 HSPE1 CCT4 VIM PLAAT3 KLF6 CCDC6 RPS27A RBM17 H1-3 BIRC3 NUCKS1 MT2A YWHAE DDT PIK3IP1 EVL ACTR2 SERBP1 RPS8 SARAF ANP32A EIF1AX SYNCRIP N4BP2L2 CD27 NOLC1 PFN1 REL TES NDFIP2 HLA-DQA1 SLFN5 SLC25A3 HNRNPD ANXA5 DBI H2AX CENPK H2AC14 XRCC5 PRDX3 CBX3 FKBP5 TNFRSF4 HNRNPC ABCF1 POMP NDUFAF8 DHFR RPS28 ALOX5AP CLTA CD3E TNIP3 NAA38 MBP NIFK HADHA ITM2B MZT2B CCT6A SNRPE SNRPF SMC4 PHLDA1 H1-5 IL2RB SUB1 MT-CO3 KLRG1 RPL22L1 TACC3 ITGB2 CBX5 CCNA2 EEF1E1 SAE1 VASP CDK6 PSMC3 SYNGR2 RPS3A C1QBP RPS12 TGFB1 TUBA1B YWHAH TPT1 MAPK1 PRKACB MRPL27 ATM MCM7 EIF5A PSMA4 CENPM GPR65 PPIA GBP2 ARID5B LSM4 CDK1 CKS1B HSPA5 APOBEC3G PIM1 EBNA1BP2 EML4 DUSP4 HSP90AB1 KLRF1 CD70 PGK1 THRAP3 PSMA7 ODC1 RGS1 BTG3 H2AC16 FTH1 KNL1 HSPA9 ATP5F1D LCK TXNDC17 HSPB1 FOS EEF1B2 MCM5 H2AC6 RPL13 UTRN PPP1R18 S100A10 KLRB1 FCMR RPL35A SH2D1A GNL3 GPATCH4 PTTG1 ANAPC11 OXNAD1 PARP1 EBP PKM FKBP11 COX8A RAN ITGB1 EIF2S2 NFKB1 RPL38 MSI2 IFI16 TUBB4B NDUFV2 NCAPD3 RPL30 RORA LGALS1 DDX5 GLIPR1 NUCLEOLIN MIS18BP1 HLA-DQB1 GZMA KLRC1 EIF3J HELLS HNRNPA3 TOP2A IL21R VCAM1 DNMT1 TMEM106C DEK SRGN SELL NUCB2 ZNRD2 HLA-DQA2 SIVA1 CST7 SDF2L1 SSRP1 NOSIP AURKB CFL1 IFITM1 DUSP2 TMPO LCP1 ATP5MC1 BATF HNRNPAB TFRC SIT1 PSMD14 MAP2K3 TNFRSF9 GSPT1 NDUFC1 BATF3 CD7 TPM4 SF1 GOT2 TUBB VDAC1 TIMM13 TPM3 HLA-DRA SUPT16H MT-CO2 JUN ORC6 CMC1 VOPP1 ZFP36L1 VPS29 NCOR2 FAM111A RAB11FIP1 GPR183 CD69 CHST12 LTB PCLAF STIP1 PHPT1 CD247 CRTAM GALM SPC25 H3-3A HLA-DMA CXCR3 RANBP1 LMAN1 CFLAR NDUFB2 MRPS12 ABI3 RNF19A ARPC2 SH2D2A MACROH2A1 SMC1A PPP1R15A IFNG PAICS HSPA8 AGFG1 TIMM17A TUFM IDH2 SMC2 ANKRD12 RAD21 CTSC NAMPT GADD45B BIN2 CCDC69 TUBA4A RSRC2 FBXO5 FGFBP2 PUM3 RPS6 LMNB1 ATP5F1B SQLE PTMS DUSP1 ARPC5 GZMH SAT1 PRF1 SET C12orf75 RUNX3 RBBP7 EIF3A PNRC1 PLEK PSMB6 PBXIP1 CDC42SE1 RRM2 ACTG1 CACYBP NME1 UBE2S HNRNPU TPI1 MANF HMGN2 H2AC20 SH3BGRL3 NUDC SLC2A3 MATK SMARCA2 GTSE1 NPM1 ANP32B DTYMK ASPM GYG1 CHEK1 NOP58 APRT CD52 DNAJA1 CKAP2 SNRPG RILPL2 MT-ND4 CKS2 BCL11B GSTP1 TARS1 SERPINB9 PPP1R14B COTL1 PGAM1 CCT3 TIMM8B RPS17 RBM8A TK1 JPT1 LEPROTL1 RPS4Y1 H2AZ2 RPS20 IL7R SRSF5 CEBPD FEN1 FXYD5 HMGA1 PMF1 TMIGD2 USP1 CHD4 S100A11 MIDN TCP1 IRAG2 RABAC1 CXCL13 NOP56 PMAIP1 CORO1A ILF3 SYNE2 JAK1 CD8B CCT8 ISG15 RPA3 EIF4A3 CCT7 SUZ12 RPS14 CLEC2B TNFRSF1B TPX2 EZH2 CYCS MPG FABP5 MRPL52 EEF1A1 NASP PTPN11 RPLP0 RPL9 SFXN1 RGCC COX17 HSPD1 HMGB1 CD3G PDCD1 SLIRP CENPE NFKB2 PLAAT4 BIRC5 TKT RPL32 CCL3 RPL23 KIF11 GIMAP1 MRPL3 DCTPP1 TXN CD81 PIM3 ABHD17A HNRNPR STK4 LYST MRPL12 FCER1G CADM1 NUSAP1 CCND2 PSME2 CAPG VCP ANP32E AAK1 ZWINT GNG5 ALDOA SIRAL2 MRPL51 H3C2 RRP7A RAB8B PA2G4 CHCHD2 NDUFC2 NAP1L1 PRKDC MTHFD2 XCL2 NOP53 ARHGAP9 TNIP2 UQCRQ CCDC34 OSTF1 TYMS TYROBP GZMM KIF22 CXCR6 ITM2A MYBL2 PRELID1 CDK4 H2AC11 IMPDH2 SLC75A1 HSP90B1 KPNA2 DYNLL1 HNRNPM DDX21 ATAD2 DBF4 VRK1 PRDX2 RBBP4 PPIB MAP3K8 ZFP36

Column: mmc16.xlsx-Supplementary_Table_8-Unnamed_1
Genes (1088): TUBA1A MT-ND1 CCR1 IL2RA NME1 HEXA NEK6 CAMKK2 TMSB10 BLVRB THOC7 HSPA1A ANPEP COX5A TMEM163 MFSD1 CSTA FCN1 GSTP1 SMAP2 LSM8 PLXNB2 PRRC2C RDX RGCC PTPN12 CCL8 SCPEP1 EPOP FMN1 MYD88 IMPA2 ATF4 FCGRT NHP2 YWHAH HSP90AB1 ARF6 CD38 CMTM6 PTPN6 TAP2 CCDC28B DNASE2 SLC25A5 EIF4B SGPL1 APOL6 NACA G3BP2 RAB31 RGS18 CCT4 ATG3 UPP1 SERPINB9 HMGA1 CD52 SEC61B EPB41L2 CYRIA SLC38A1 PLD3 MIMS2 EZH2 CTSZ ACTR3 PTMA RUNX3 MRPL18 TRMT112 GPR183 VOPP1 MT-ND2 CD82 DAZAP2 ABCC3 PNISR FAM133B CD84 BZW2 NLRP3 VMP1 SERPINF1 PLAGL1 BCL2A1 NAP1L1 DNAJA1 TLR4 VAMP5 PIK3IP1 IL7R DDX17 MT-ATP6 PSMB8 SOCS3 CXCL13 DSE DDX21 DUT ARL5B FNBP1 MMP14 PRXL2A NDUFAF8 ETV5 CLEC12A CLEC7A COXFA4L3 HEXB CCT8 GRN MT-ND4 SERPINB1 SKIL RARRES2 CHI3L1 FCHO2 CBX5 MRC2 HSPA5 SH3PXD2A FAM20A PNPLA8 AKAP13 MBOAT7 PAPSS2 CCND3 IDH2 CTSA IFNGR2 IFRD1 MOB3A PTPRC RBM8A CCL3 TREM2 SNX10 MYO1F STOM CCNL1 CES1 SPARC CFD LRRK2 ISCU PPP1R15A MRPS21 CD163 CCDC6 GGT5 CYFIP1 HSPD1 IL4I1 DDIT4 ENPP2 PRKDC IGFBP2 TRIM22 VAC14 PIP4K2A ADAP2 LMNB1 MYH9 SNRPG YWHAQ NDUFC2 CCL4 CD93 SELL TSPAN4 IL1RN PSME1 ACTG1 AREG VPS35 PPM1G TIMP1 SUMO2 MSR1 CLK1 PDE6G SLC11A1 SHTN1 APRT SH3BP5 RBMX NFE2L2 RASSF5 TMEM131 UBA52 JUND METRNL TMEM119 JPT1 AHNAK GNAQ ETS2 PRMT1 HTRA1 SMARCA2 NSA2 TPM3 PGAM1 PNN RAN ABCA1 WTAP TPT1 JUNB SCAF11 AKR1B1 HCST LSM4 SUZ12 PSMA2 SULT1C2 CRIP1 FMNL1 G3BP1 CMKLR1 TNFRSF9 FAM89B APMAP ACTR2 SERBP1 HNRNPA2B1 FOS TKT RASSF4 UCP2 BATF3 BCL2L11 QPRT MBNL1 TALDO1 HTRA4 ACHE ALOX5AP GPNMB CSF2RA CD1C ERH MRPL11 BTF3 B4GALT5 NAAA ZFP36L1 RNF19B LYST GK VAT1 LRPAP1 JMJD1C CYTIP CDYL SCIN FPR2 NET1 LRRFIP1 SPECC1 CST7 IRAK3 CBX3 SLC38A2 CCT7 TNFAIP2 APOC2 CPNE3 IRF8 ARPC5L HNRNPM ISG15 CD37 ZNF207 TFEC SRM CARD16 PPP1CB SNU13 APPL1 SMC1A VMO1 CREG1 DNAJC5B SNRPD2 RTRAF ATP5MF SNRNP25 FCGR2A GLA IRF7 ADORA3 HLA-DQB1 IFI27L2 OFD1 PYGL MCM5 EIF5B RGS2 C1QA LPAR5 GM2A SRSF2 LAIR1 GAS6 CAPG HMGN2 PTMS HLA-DMB IL6ST HMGN1 NFKB1 H3-3A IL1B CHD1 SLAMF8 CALR BLOC1S2 RGS1 STAT1 IVNS1ABP BIRC3 SNRPE GPBP1 UQCRH HAMP PIH1D1 IER2 ATP2B1 NECAP2 HNRNPAB RACK1 LDHB EIF3M ATP6V0E1 HNRNPU STK17B DKC1 LILRB1 FAM107B SOD2 COA1 AQP9 SH3BGRL3 EZR PLP2 SCARB1 LRRC61 LYZ CD274 GABARAPL2 CIB1 MZT2A RELB NCEH1 NFAT5 PLXND1 RBM47 MT1X EIF3L EMP3 ADGRE1 BIRC7 CKLF SON SDC3 ROR2 PNP HAVCR2 CPD ANTXR1 GYPC MT-ND3 ERBIN BACH1 LSM7 RNASET2 IL32 CCL4L2 CSTB DUSP6 SECTM1 FBL RAB32 EIF3H CCT5 DHRS3 UBE2N HLA-DOB STXBP2 ATP1A1 PLA2G2D TSC22D3 HS3ST2 CCND1 YWHAZ XAF1 CD14 PLAAT3 TNF ACTB ITGB2 MYL6 CEBPA DIAPH1 HMGB1 ATP5PF PDE4DIP INSIG1 GNAS AHR WSB1 BTN2A2 KDM6B CREBL2 ALDH1A1 PTPN1 COTL1 TMIGD3 PLTP FABP5 SRSF9 PPIF CFLAR DAB2 XCR1 SLC2A6 COX7C HLA-F S100A4 MED13L CST3 NUDT5 CHCHD6 TAP1 BID SLC2A3 LIMD2 NFKBIA TPM4 CSRNP1 GLUL GPR34 FXYD5 CAPZA1 DNTTIP2 MTHFD2 FBXW5 PEA15 DSTN FGR ATP5MC3 CFP SIGLEC1 SMCHD1 GDI2 BAZ1A B2M DPYSL2 HCK SQSTM1 AXL IFI30 SSRP1 VEGFA SPATS2 IDO1 IL13RA1 DEK PLAC8 PFDN5 DDX60L LITAF RAB11FIP1 UBE2J1 CCT6A VIM CIITA NR4A1 DAPP1 UXT CEBPB COX6C PPA1 VNN1 MARCKSL1 C9orf72 GPX3 EGR3 ARL4C SRSF3 UBD FDPS TBC1D9 ST6GAL1 USP15 IRF1 VRK2 IL2RG SUPT16H C3 ARPC2 EIF2S3 PPIA UVRAG PSIP1 UBE2R2 ACSL1 SSH2 LYSMD2 CFL1 RASGEF1B SIGLEC15 IFNGR1 DST RND3 IFITM3 XBP1 ATIC HSD17B4 A2M SDHD C1QB PLEKHO1 TXNIP DTX2 CHCHD2 LGMN SGTB TIMM8B XIAP RBM39 LMNA TUBB HLA-DOA NAV1 NDUFV2 PSME2 TUBB4B CDKN1A AKR1A1 REST MT2A APOBEC3A PKD2L1 IQGAP1 GRK3 SCD PTP4A2 PRELID1 LCP1 PHB1 NOP58 PLPP3 SMDT1 CCL18 VSIG4 PDE4B ATP5MG LSM5 SLC43A2 PTPRE CD55 GPCPD1 SOD1 CD63 C2 SMC2 SOCS6 PDAP1 PSMA3 ACO1 LYN FCGR3A SNRPD3 IMPDH1 HLA-DPA1 USP1 TUBA1B ANKRD44 APOC1 ZMAT3 NFKBIE PIK3AP1 MTPN RALGDS ANXA1 CSF3R CTSH GPX4 HNRNPK CD83 DENND1B S100A9 DBI CCL2 MYL12A HLA-DPB1 IL6R CADM1 BHLHE40 PHACTR1 IL21R CNN2 PPP1R15B PFN1 SNRPD1 PLEK SNRPF ATF3 PFKFB3 RAB7B AKAP9 PLA2G15 IFI27 CPM EIF2S2 LSM3 PRDX1 MPEG1 ATP6AP1 RASSF2 BCL3 PAG1 NCF2 KLF10 SPP1 RCAN1 EIF3E MXD1 SELENOP FAU LGALS2 CSK MIF ATP13A3 CACYBP RYBP SRGN PSEN1 HLA-A FLNA WDFY4 PRDX6 HIPK3 SLC25A37 PCBP1 CYP1B1 TNIP1 NBN ZFYVE16 CLCN7 RARRES1 KLF6 ROMO1 ZFAND5 CH25H ITM2C BHLHE41 JAK1 SYAP1 ADAM17 ATP6V1A H3-3B EVI2B EHD1 KCNMA1 SNX3 NUB1 ROCK1 NABP1 CCNI PNRC2 OLFML3 MZT2B SRSF10 CD5L NCOA7 UQCRB C1orf21 IGF1 EIF1 CLEC4E NUCLEOLIN CXCL8 CAMK2D ALYREF S100A6 SORL1 TANK TNS3 ARHGAP30 CLPTM1 NIBAN1 PA2G4 CTSD PDCD5 NOP56 NCK1 YBX3 KPNA2 TLR10 CCL3L3 DYNC1LI1 TAGLN2 ABHD12 MMP9 S100A10 DRAP1 VSIR GLIPR2 METTL1 SLC29A1 FTL ATP5F1A C19orf12 HLA-DQA1 UPF2 MX2 RHOB COLEC12 DCTPP1 AIM2 ARID5B MIDN DDX46 NOPCHAP1 CD4 COXFA4 ARHGAP26 PIM1 LILRB4 ADCK2 ELL2 SH3BP2 ATP1B3 STX11 MALT1 SRRM1 NPC2 GBP2 IQGAP2 ATP5MC2 CLIC2 ANKRD12 CYB5A C5AR1 NDUFA12 RBM25 CCDC88A EIF5A PTPN2 CLU TSC22D1 CELF2 FYB1 UGCG RAB42 MS4A7 C1S ATP5F1B CP CYP27A1 COX4I1 RFC1 IER5 TMEM138 CD300E RNASE1 ATP5PO CCRL2 RGS10 ADAM28 CDK2AP2 TMEM176A LSP1 EIF4G2 ITGAX CSNK1A1 VDAC3 FOSL2 ZFP36 TMA16 NRP2 H2AZ2 DNASE1L3 RAB13 ZFR SLC1A3 WARS1 MRPL3 ACAA1 SUB1 SIVA1 TXN CSF2RB MT-CO2 STK38L VASP HINT1 MYADM CD36 SIGLEC8 DUSP2 CXCL12 LY6E CTSS NR1H3 DUSP1 FAS ID2 RAD21 COX17 ARID4B TRA2B TBC1D2B CD68 MMP2 CLTB G0S2 ZDHHC20 ALOX15B PGD NKG7 SFPQ CLN8 CTSB COMMD6 MYO1G IGF2R CORO1A RUBCNL LAMP2 ADISSP GATM FARP1 EIF3F SRSF7 PPP1R14B FSCN1 SLC25A3 BCL6 KCNK6 LGALS3 MT-CO3 LILRB2 PAK1 NR4A3 SULF2 HLA-DQA2 PMEPA1 SFT2D1 HNRNPD VCAN TERF2IP ATOX1 SERPINA1 PDPN CD81 IFI16 TNFRSF1B RBM3 SMARCA5 ANOS1 HLA-DRB1 MT-CO1 ERICH1 ENO1 PLSCR1 CDC42EP3 MNDA RNF149 AIP SAMHD1 ABI3 ETV6 LIPA DPP7 MT-CYB HSP90AA1 S100A8 PARK7 NASP KLF2 MAP1LC3A IL18 TLR2 ANP32E POU2F2 REL NUMB MTDH CAP1 ILF2 LY75 TSPAN10 GRINA GPR155 RHBDF2 BRK1 CPVL CBL PLK3 PRPF38B CTNNB1 C1QC CYB5R3 SNRPB DRAM2 LILRB3 HNRNPH1 ADGRE2 RPA3 CXCL10 ITM2B MAP2K3 SAP18 XRCC6 H2AZ1 TES TMSB4X SLC40A1 MS4A4A FOLR2 APOE TREM1 FUS C1QBP SELENOS ADGRE5 MRPL51 HSPH1 FILIP1L NUDC ATP1B1 ACP2 PLAU TNFAIP3 ITGA4 SRP14 CLEC10A LTA4H JAML TRIB1 SEMA4A UBE2D3 NAMPT TOR3A SAMD9L RAC2 S100A12 FGL2 BTG1 GCA MCL1 LGALS3BP DDX3X NPL IFT25 NPM1 MAP3K13 SDC4 TMPO SET EWSR1 RIPOR2 ARL6IP5 LIMA1 MSN OLR1 SLC25A6 PTGDS FKBP5 TET2 FOSB PNRC1 SYNGR2 RSL24D1 PTGS2 HERPUD1 LDHA ALDH2 MMP25 OTUD1 RANBP1 TMA7 PSAP DDX5 GBP1 ANP32B NFKBIZ TAMALIN ADAMDEC1 CDC42 CLNK MEF2C ATP5F1D C1orf54 ENSA MREG KYNU PARP1 SPAG9 SLCO2B1 EMID1 CD74 IER3 EIF3K CLEC9A HNRNPC SLC2A5 SRSF5 CCT2 ACP5 PLA2G7 STK4 FUCA1 ARHGDIA SIRAL2 CCPG1 NFE2L1 BTG2 NUCKS1 TGFBR1 PABPC1 FGD4 ASAH1 CKS2 GCH1 HSPA1B HSPE1 RHOC MT-ND4L XRCC5 GSN NDUFAB1 CYP27B1 DOCK8 MAGOH FPR1 CD44 CSRP1 TCF4 NUPR1 HLA-DRA SERPING1 FBXO6 TCN2 MMD ZEB2 LSM6 FOXN3 HSPB1 CD58 SRP19 CTSC DCTN3 ANP32A RAPGEF2 LHFPL2 SPIB TSPAN33 TOMM7 RAB29 LCP2 NOP53 ANXA2 MARCO GTF3A EIF1AX SLC22A23 HNRNPA1 IFITM2 HNRNPA3 MGLL HNRNPR PIM3 SFT2D2 CD59 CXCR4 LST1 APLP2 FRMD4A BMP2K BLVRA REPIN1 EFHD2

Column: mmc19.xlsx-Sheet1-Supplementary_table_11_Frequency_of_PCNS-DLBCL_top_mutated_genes_in_nonGCB-ecDLBCL
Genes (18): OSBPL10 DUSP2 TOX H1-4 PIM1 IGLL5 BTG1 DTX1 CD79B KLHL14 CARD11 ETV6 TTN KMT2D MYD88 TBL1XR1 MPEG1 BTG2
